Paper: PMC11410754
Source: Rummagene, which extracts columns of genes from supplementary tables. Genes are given as human symbols even where the study used another organism, and not in the table's order.

Column: DataSheet7.pdf-0-Gene
Genes (43): ACOX3, ADA, ARTN, BAZ1B, BTG2, CCNE1, CCNE2, CRIP2, DNA2, DNMT1, EPHX1, GANC, GRB7, IER2, MAN1B1, MAPK13, MCM6, MCM7, MDM2, MRE11, MSH6, MYC, NME4, PCNA, PLA2G6, POLE2, PRIM1, RAD54L, RFC3, RPA1, RRM2, SFRP1, SIVA1, SLC7A7, SMARCA1, SPOCK1, ST3GAL4, STMN1, TGM1, THRA, TIMELESS, TNFSF9, ZW10

Column: DataSheet7.pdf-1-PLEKHA6
Genes (43): ALPK3, BARD1, BBC3, BIRC5, BRCA1, BRCA2, BUB1B, CCNE1, CDC20, CDC25A, CDC25B, CDKN1A, CDKN1B, CDKN2C, CDKN3, CENPE, CHEK1, CLN6, CTDSP1, DCXR, DNAJC9, DUOXA1, GAB3, GNB1L, HEY2, IL36RN, LYNX1, MANSC1, NOXO1, NXT1, OVOL2, PALMD, POLD4, PPM1M, SLC2A8, SLC2A9, SULF2, TIPIN, TMEM54, TPRA1, UBE2T, UCK1, VPS16

Column: DataSheet7.pdf-2-CKS2
Genes (42): AURKA, AURKB, CCNB2, DDX39A, ESPL1, GINS1, H2AX, HMMR, HNRNPD, LMNB1, MAD2L1, MCM2, MCM3, MCM5, MKI67, MYBL2, MYC, NBN, NME1, NUP153, PAICS, PLK1, PLK4, PNN, POLD3, RAD50, RFC3, RRM2, SLBP, SNRPB, SRSF1, SSRP1, STAG1, SUV39H1, TK1, TMPO, TOP2A, TRIP13, TUBG1, UNG, USP1, WEE1

Column: DataSheet7.pdf-3-CHEK2
Genes (27): ANP32E, ASF1B, CBX5, CDCA3, DCLRE1B, DCTPP1, DEPDC1, DIAPH3, DONSON, DSCC1, E2F8, EXOSC8, GINS3, GINS4, KIF18B, MMS22L, NUP205, ORC6, PHF5A, POLA2, POLE4, RACGAP1, SPC24, SPC25, TIPIN, TUBB, UBE2S
